Paper: PMC9839774
Gene lists read by software from the paper's tables and supplementary files (Rummagene). Names were converted to human gene symbols, whatever the organism studied; row order is not kept.

Column: 41467_2023_35811_MOESM4_ESM.xlsx-Fig_3h-Unnamed_0
Genes (5): APH1A, APP, CDKN1B, HIRA, LMNB1
